Paper: PMC11219314
Gene lists read by software from the paper's tables and supplementary files (Rummagene). Names were converted to human gene symbols, whatever the organism studied; row order is not kept.

Column: main.nxml-Table_1-Targets
Genes (37): ACE AGTR1 BCL2L1 CASP3 CASP7 CASP8 CASR CYP2D6 DNMT3B DPP4 F10 F2 GLI1 GRB2 IL2 ITGA4 JUN KDR LCK MAPK14 METAP2 MME MMP9 NR3C1 PPM1A PTGER1 PTPA PTPN6 RORC RRM1 SIRT1 SRC STAT3 TLR9 TPH1 TYMS VDR
